Paper: PMC5048210 (part 1 of 2)
Source: Rummagene, which extracts columns of genes from supplementary tables. Genes are given as human symbols even where the study used another organism, and not in the table's order.

Column: tp2016173x32.xlsx-Table_S21-Unnamed_1
Caption: Click here for additional data file
Genes (72): RPL9 RPS11 RPL37 RPL6 RPL5 RPS16 RPS15A RPS6 RPS25 RPL8 RPS8 RPL35A RPS3 RPL23 RPL31 RPS21 RPL29 RPS23 RPL32 UBA52 RPL27 RPL18A RPS2 FAU RPL37A RPL22 RPS20 RPL39 RPL41 RPS18 RPS5 RPL11 RPL13 RPL4 RPS13 RPLP0 RPL36 RPL36A RPL21 RPL27A RPS24 RPS28 RPS27L RPL14 RPS27A RPS15 RPL23A RPLP2 RPL38 RPL3 RPL30 RPLP1 RPL24 RPL19 RPL12 RPS29 RPL35 RPS12 RPL7A RPL10A RPL13A RPL36AL RPS3A RPL10 RPL28 RPL18 RPS27 RPS4X RPL26 RPL34 RPS9 RPS19

Column: tp2016173x32.xlsx-Table_S21-Unnamed_2
Caption: Click here for additional data file
Genes (79): RPS16 RPL37A RPL5 RPS27 RPS21 RPS6 RPS3A RPL36 RPS9 RPL35A RPLP1 RPS29 RPL7A RPL17 PABPC1 RPS3 RPS18 RPS24 RPL39 RPS12 RPL10A RPL31 RPLP2 RPS25 RPS15A RPL13 RPL23 RPL34 RPS8 EIF3F RPS15 RPL11 RPL27 RPS23 RPL32 RPL41 RPS19 RPL13A RPL28 FAU RPS20 EIF3G RPL26 RPS5 RPL4 RPL19 RPL36A EIF4G1 RPL21 RPL12 RPS28 RPLP0 RPL35 RPL29 RPL37 RPL23A RPS2 RPL18A RPL8 RPL30 EIF3A RPL3 RPL6 RPL10 RPL24 RPS13 RPL9 RPS4X UBA52 RPL22 RPL27A RPS27A RPS11 RPL38 RPL18 EIF3B RPL14 RPS7 RPS14

Column: tp2016173x32.xlsx-Table_S21-Unnamed_3
Caption: Click here for additional data file
Genes (96): UBE2E1 UBA6 LRRC41 UBE2Z UBE4A CDC34 PSMD7 ASB13 PSMC3 SAE1 PSMA4 PSMD3 CDC16 PSMD11 DET1 UBE2A UBE2W CDC26 PRKN RNF220 PSMC2 TRIM32 UBE2M UBE2O PSMD1 KLHL13 PSMB2 LRSAM1 HUWE1 ASB7 ASB9 NPEPPS FBXW7 CDC27 CUL5 TRIM11 UBE2C WSB1 PJA2 ANAPC5 RNF123 UBE2B PSMD12 CDC20 PSMD2 UBE2L3 UBE3B PSMD8 UBE2N UBE2D4 ASB3 TRIM36 RNF41 ARIH2 PJA1 PSMA5 UBE2D2 ANAPC1 PSMA3 UBE2E2 CUL1 PSMC1 UBE2E3 RNF6 PSMC6 SKP1 PSMA6 TRIM9 UBE2K FBXO27 FBXW8 TRIM37 UBOX5 DZIP3 FBXW11 BTRC RNF34 ASB2 RBX1 LNPEP UBE2V2 UBE3A FBXO44 CUL2 LRR1 UBE3C TPP2 UBA3 FBXO4 PSMD14 UBA1 RNF144B ASB8 RCHY1 FBXO3 BLMH

Column: tp2016173x32.xlsx-Table_S21-Unnamed_4
Caption: Click here for additional data file
Genes (10): STX1A DNAJC5 VAMP2 SLC32A1 RAB3A SNAP25 GAD1 STXBP1 SYT1 GAD2

Column: tp2016173x32.xlsx-Table_S21-Unnamed_5
Caption: Click here for additional data file
Genes (81): RPL8 RPS4X RPL5 RPL6 RPL35A RPL23 RPS15A RPL29 RPS19 RPS3A POLR2G RPS12 RPS21 RPS27A RPL26 RPL34 RPL27 RPL14 RPS20 CALR RPL18A RPL9 POLR2L RPLP0 RPL30 RPL39 RPL32 RPL23A RPS25 RPS3 RPL31 RPS9 RPS16 RPL38 RPS24 RPS11 RPS23 POM121 UBA52 RPL37A RPL19 RPL10 HSPA1B RPS2 RPS14 RPL27A RPLP1 RPL41 RPL18 RPL35 RPL4 RPL24 RPS13 RPS28 RPL7A RPS27 RPL3 RPS6 RPLP2 RPL22 RPL28 NUP43 RPL36 RPL21 RPS8 RPS5 RPL37 POLR2F RPL13 RPL10A RPS15 RPS18 FAU DNAJC3 RPL13A RPL11 RPL36A POLR2J NUP188 RPL12 RPS29

Column: tp2016173x32.xlsx-Table_S21-Unnamed_6
Caption: Click here for additional data file
Genes (76): RPL12 RPL24 RPL31 RPS25 UBA52 RPS19 RPL18 RPS18 RPS15A RPL21 RPL13 POLR2F RPL39 RPL41 RPLP0 DNAJC3 RPS27 RPS5 RPL38 RPL13A RPS29 RPS3 RPL23A RPLP1 RPS4X RPS23 RPL5 RPS3A RPL4 RPL36 RPL9 RPL37 POLR2J RPL11 RPS28 RPL34 RPL6 RPL35 RPS8 RPS27A RPS20 RPS9 RPL27 RPS6 RPL7A RPL18A RPL36A POLR2G RPL23 RPLP2 RPS15 RPS12 POLR2L RPL37A RPL32 RPL22 RPS24 RPS11 RPL30 RPL35A RPL10 RPS16 RPL8 RPL27A RPL3 FAU RPS2 RPL19 RPL28 RPL14 RPL10A RPS14 RPL26 RPS13 RPS21 RPL29

Column: tp2016173x32.xlsx-Table_S21-Unnamed_7
Caption: Click here for additional data file
Genes (151): SMG8 RPL35 RPL24 RPL38 RPS18 RPL10A RPLP2 RPL28 RPS9 PSMB10 RPLP1 RPS11 UPF3A RPL11 RPS5 UBA52 PSMB8 RPL26 RPL12 PSMA7 LSM2 PSMB4 PSME1 PSMD4 RPL37 LSM1 RPL6 CASC3 PAIP1 FAM153A RPS2 MAPKAPK2 RPS25 RPS19 LSM3 RBM8A RPL13 LSM5 RPS21 SMG6 SMG1 RPS7 RPS15 RPS12 RPL15 RPS6 HSPA1B PSMB9 RPS15A RPL18A RPL37A PSMB5 RPS16 EXOSC7 ZFP36 PSMC4 RPL13A RPL3 PSMB6 EIF4A3 EIF4G1 RPS27A PRKCA EDC4 RPL17 PSMD13 SMG9 RPL36A PSMB3 RPS13 RPS8 PSMC5 RPL10 RPS4X PSMB1 DCPS RPL39 MAGOH CNOT3 RPL22 RPL27A RPS20 RPL7A NUP214 TNFSF13 RPS3 PSMD6 PSME2 RPL30 EXOSC4 RPS10 HSPB1 PATL1 PSME4 RPS26 RPS28 LSM6 RPL27 RPL21 RPL31 RPSA RPL9 EXOSC8 RPLP0 RPS14 RPL35A RPS29 PSMA1 UPF3B RPL19 RPL34 RPS23 RPL4 SMG5 RPL7 RPS4Y1 HNRNPD PSMF1 RPL29 CNOT8 RPS27 RPL36 NCBP2 RPL23 RPL18 RPL14 RPS3A RPL5 PSMB7 PSMD9 RPL8 NCBP1 PSMA2 FAU ZFP36L1 XRN1 CNOT12 KHSRP CNOT2 MAPK14 RPL23A RPL26L1 PSMD10 CNOT6 PABPC1 DCP1A RPL32 CNOT9 RPL41 RPS24 AKT1

Column: tp2016173x32.xlsx-Table_S21-Unnamed_8
Caption: Click here for additional data file
Genes (163): HCN3 STX7 KCNA1 AKAP5 KCNK13 KCNJ2 KCNG1 GAD1 KCNH4 KCNMB2 CACNG2 CACNB4 GRIA1 ADCY5 PANX1 GAD2 KCNK3 KCNQ2 KCNJ12 GNG2 PRKCB PRKCG EPB41L1 CACNB2 RPS6KA6 KCNC3 STX1B KCNA6 SYT1 SYN1 KCND1 KCNN2 KCNV1 SLC32A1 SYT2 NEFL PLCB1 GNB5 PRKACB DLG3 DNAJC5 KCNJ9 CHRNA1 KCNJ3 KCND3 KCNS3 NCALD GABRA4 KCNH2 KCNJ11 VAMP2 KCNAB2 DLG1 GRIA4 KCNQ3 BRAF GRIN2B KCNH7 GABRA6 ACHE GABRA3 GRIN2A CHRNA4 KCNC2 GABRB2 ADCY6 CACNA2D3 GNG3 CHRFAM7A KCNJ6 AP2M1 KCNK4 SNAP25 SYN2 STX12 KCNF1 GJD2 MAPK1 STX6 KCNB1 KCNA5 GNB1 GABRA1 CAMK2A AP2S1 CHRNA6 CACNB3 AP2A1 GRIP2 KCNA4 HSPA8 GRIK3 GNG4 KCNH5 AP2A2 KCNAB1 CHRNB2 GLS KCNN1 KCNJ4 ARHGEF9 CAMK4 KCNK9 CAMK2D SLC38A1 CHRNA7 GABBR2 GRIK2 CACNB1 KCNK1 GLS2 KCNQ5 CALM3 SYN3 AP2B1 KCNQ4 RAB3A GRIA3 CHRNA2 NSF KCNG3 PDPK1 CACNG3 RPS6KA3 STX3 CALM1 GABRG2 VAMP1 KCNS2 GJC1 ADCY1 KCNA3 PANX2 GABRB3 CAMKK1 CACNA1B KCNS1 KCNC4 SLC1A6 GNG13 GABRA5 KCNJ5 RASGRF1 SLC1A1 STXBP1 CACNG8 RASGRF2 GRIN1 GRIA2 SLC38A2 KCNH3 ADCY9 GRIN2D KCNH1 KCNC1 CREB1 SLC17A7 STX1A HCN1 KCND2 KCNA2 KCNMB4 CAMK2B

Column: tp2016173x32.xlsx-Table_S21-Unnamed_9
Caption: Click here for additional data file
Genes (81): RPS20 RPS28 UPF3A RPL24 RPL13 RPS14 RPL10A RPL18A RPL23 SMG1 RPS23 RPS15A RPL38 UBA52 RPL37A RPS2 RPL27 RPL7A RPL21 RBM8A RPL39 RPS15 RPS3 RPS3A RPL18 RPL41 RPL29 RPS6 RPLP1 RPL37 RPL8 RPS16 RPS5 RPLP0 RPS25 RPS21 RPL35A RPS18 RPS8 RPL23A PABPC1 RPL22 RPL28 NCBP2 RPL14 RPL4 RPS13 RPL19 RPS12 RPL3 RPL34 RPL35 SMG6 RPL13A RPS4X RPL27A RPL17 FAU RPS19 RPL36 RPL32 RPS24 RPL9 RPS11 RPS29 RPL30 RPL10 RPL6 RPL12 EIF4G1 RPS7 RPS27 RPS9 RPL11 EIF4A3 RPL5 RPL26 RPL31 RPLP2 RPL36A RPS27A

Column: tp2016173x32.xlsx-Table_S21-Unnamed_10
Caption: Click here for additional data file
Genes (72): RPS11 EEF1A1 RPL28 RPL10A RPL13 RPL32 RPL21 RPS19 RPS9 RPS3 RPL11 RPL37 RPL3 RPS3A RPL37A RPL31 RPS12 RPS6 RPS27A RPL4 RPS18 RPL30 RPS28 RPL27A RPS8 RPL19 RPS4X UBA52 RPL18A RPL35 RPS16 RPL10 RPS5 RPL7A RPL29 RPS23 RPS15A RPS15 RPS21 RPL12 RPL6 RPL5 RPLP0 RPL22 RPL14 RPL13A FAU RPLP1 RPS24 RPL24 RPL35A RPS27 RPL39 RPS2 RPS29 RPL26 RPL18 RPL8 RPL23 RPL23A RPS20 RPL27 RPL34 RPL36 RPS13 RPLP2 RPL36A RPL41 RPS14 RPS25 RPL9 RPL38

Column: tp2016173x32.xlsx-Table_S21-Unnamed_11
Caption: Click here for additional data file
Genes (78): RPL34 RPS19 RPL10A RPS14 RPS16 RPL36A RPLP2 RPLP0 RPLP1 RPL13A RPL11 RPL24 RPL13 SRP14 RPS13 RPL37A RPS20 RPS27 RPS3 RPN2 RPS12 RPS23 RPS28 RPS6 SEC61A1 RPL3 UBA52 RPL4 SRP9 RPL10 RPL12 RPL35A RPL8 RPS25 RPL37 RPL39 RPS11 RPL21 RPL38 RPL27A RPL35 RPS9 SEC11A FAU RPS21 RPS27A RPL7A RPL14 RPS3A RPL5 RPL32 RPS2 RPL18A RPL9 RPL27 RPL28 RPL29 RPS5 RPL26 RPS24 RPL23A RPS15 RPL23 RPL22 RPS18 RPS4X RPL18 RPL36 RPL31 RPL6 RPS8 RPS29 RPL30 SEC11C RPS15A TRAM1 RPL41 RPL19

Column: tp2016173x32.xlsx-Table_S21-Unnamed_12
Caption: Click here for additional data file
Genes (92): RPL29 RPS4X RPL23 RPLP2 RPS6 SRP14 RPLP1 RPS12 SEC11A RPS15 RPL4 RPS11 RPL27A RPS27 RPS3 RPL18 RPL22 RPS19 RPL41 RPL11 RPL10 RPS3A RPL6 RPL28 RPS2 RPL34 RPL18A RPS18 TRAM1 RPL26 RPS24 EEF1G UBA52 RPL31 EEF1B2 RPS20 EIF3G RPS25 RPS16 RPL8 RPL21 EIF2B4 RPS29 RPS5 EEF1D RPL37A RPL24 RPS27A RPL23A RPS15A EIF4EBP1 RPL17 EEF1A1 RPL13 RPS23 RPL19 RPL35 RPL38 EIF3F RPS14 RPS8 RPS13 RPL37 RPL13A RPL39 RPL10A SRP9 SEC11C PABPC1 RPS21 RPL9 EIF3B EIF4G1 RPL12 RPL35A RPS9 SEC61A1 RPL14 RPN2 RPL30 RPL27 RPL32 RPL36A RPL5 RPLP0 RPL3 RPL7A EIF3A RPL36 RPS28 SEC61G FAU

Column: tp2016173x30.xlsx-Table_S19-Unnamed_1
Caption: Click here for additional data file
Genes (77): RPL35 RPL6 RPL15 RPS27A FAU RPS5 RPL23 RPS26 RPL18 RPL22 RPL13 RPL31 RPL29 RPLP2 RPL36 RPS29 RPS12 RPL26 RPL10A RPS2 RPS16 RPL3 RPL17 RPS9 RPS8 RPS13 RPL4 RPS18 RPL35A RPS25 RPL12 RPL18A RPL37A RPS15A RPS27 RPS15 RPS4X RPS3A RPL39 RPL38 RPL7A RPL32 RPS28 RPL27A RPS21 RPL13A RPL34 RPL10 RPSA RPL28 RPL5 RPS11 RPLP0 RPS10 RPL7 RPS24 RPL9 RPS23 RPL19 RPL11 RPS7 RPL8 RPL30 RPL36A RPS6 RPS3 RPL23A RPS20 RPLP1 RPL37 RPL21 RPS27L RPL36AL RPL3L RPL14 RPS19 RPL24

Column: tp2016173x30.xlsx-Table_S19-Unnamed_2
Caption: Click here for additional data file
Genes (83): RPS10 POLR2F FAM153A RPL39 RPS13 RPS28 RPL38 RPS15A RPS9 RPS25 RPL32 RPL28 POLR2G RPL36A RPLP1 RPL3L RPL3 RPL10 RPL10A RPLP0 RPL12 RPL35 RPS2 RPL6 RPSA RPS23 RPS6 RPL5 RPS4X FAU RPS15 RPS27 RPL35A RPS12 RPL26 RPLP2 RPS5 RPS18 RPS16 RPL13A DNAJC3 RPS11 RPL29 RPL19 RPL31 RPL9 RPS19 RPL15 RPL22 RPL37 RPL23 RPS14 RPS29 RPL27A RPL36 RPL17 RPS27A RPL30 RPL23A RPS24 POLR2B RPL11 RPL18A RPL8 POLR2H RPS3A RPS20 RPS26 RPS3 RPL24 RPL34 RPS21 RPS8 RPL18 RPL4 RPL37A RPL13 RPL7A RPS7 RPL7 RPL14 GTF2F2 RPL21

Column: tp2016173x30.xlsx-Table_S19-Unnamed_3
Caption: Click here for additional data file
Genes (84): RPS21 EIF4H RPL21 RPS16 RPL12 RPS29 EIF2S3 RPL30 RPL24 RPL32 FAU RPL6 RPL18 RPS9 RPL5 RPS15 RPL17 EIF3H RPS18 RPS20 RPL7A RPL7 EIF3F RPL3 RPS24 RPS27A RPS3 RPS23 RPS14 RPL35 RPL23 RPL27A RPL31 RPS7 RPL26 RPL23A RPS4X EIF4B RPL36A RPSA RPL9 RPL18A RPS6 RPL10 RPS25 RPS5 EIF3E RPL22 RPS3A RPL8 RPL19 RPS13 RPL36 RPL37 RPL14 RPL29 RPL3L RPS12 RPS10 RPS26 RPL35A RPL13A RPL10A RPL11 RPLP2 RPL15 RPS27 RPL37A RPLP0 RPS19 EIF1AX RPL39 RPL28 FAM153A RPL38 RPS2 RPS11 RPS8 RPLP1 RPL34 RPL4 RPS15A RPS28 RPL13

Column: tp2016173x30.xlsx-Table_S19-Unnamed_4
Caption: Click here for additional data file
Genes (82): RPS19 SMG5 RPS3A RPL7 RPS20 RPS29 RPL35A RPL8 RPS26 RPS21 RPL7A RPL34 RPL11 RPS3 RPLP0 RPS2 RPS25 RPL12 RPL38 RPS7 RPL9 RPL6 RPLP1 GSPT2 RPLP2 RPL22 RPL18 RPL19 RPS15A RPL30 RPL21 RPL15 RPL5 RPS8 RPL31 RPL24 PPP2R2A RPL23A RPL27A RPL37A RPSA RPL36 SMG6 RPS27A RPL32 RPL26 SMG1 RPL10 RPS5 FAU RPS18 RPL13A RPS6 RPS4X RPL35 RPL37 RPL23 RPL10A RPL17 RPS14 RPL14 RPL28 RPS13 RPL18A RPL29 RPS12 RPS24 RPS11 RPL36A RPS9 RPS27 RPL3L RPS15 RPL39 RPS23 RPL4 RPL13 RPS16 RPL3 FAM153A RPS28 RPS10

Column: tp2016173x30.xlsx-Table_S19-Unnamed_5
Caption: Click here for additional data file
Genes (74): RPL17 RPL23 RPL27A RPL26 RPL37 SEC61A1 RPS27 RPLP2 RPL36A RPL4 RPL21 RPS3 RPS29 RPS21 RPS8 RPS12 RPS4X RPL11 RPLP1 RPS13 RPS15A RPS24 RPL34 RPL23A RPL37A RPS27A RPL36 RPL5 RPL24 RPS7 RPL29 RPS14 RPL7A RPL10A RPS15 RPL22 RPL10 RPL12 RPS10 RPLP0 RPL38 RPS16 RPL30 RPS5 RPS2 RPS6 RPS26 RPSA RPS19 RPL13 RPS20 RPS3A RPL19 RPL9 RPS25 RPL18 RPL31 FAM153A RPL14 RPS23 RPL3 RPL6 RPS9 RPL35A RPL35 SRPRB FAU RPL28 RPS11 RPL3L RPL18A RPS18 RPL32 RPL13A

Column: tp2016173x30.xlsx-Table_S19-Unnamed_6
Caption: Click here for additional data file
Genes (92): NUP50 POLR2G RPLP1 GTF2F2 RPL3L POLR2H FAU RPL22 RPS27 RPS3 RPS8 POLR2B RPL10A RPL14 RPL11 RPS14 RPL32 RPL23 RPL7 RPS19 RPS23 RPL7A RPL13 NUP107 NUP58 RPL23A RPSA RPL39 RPLP0 FAM153A RPL6 RPL31 RPL4 RPS26 RPLP2 RPS12 RPL34 RPL30 RPS21 RPS3A RPL28 RPS2 RPL36A RPL10 RPS25 RPL12 RPL18 RPS15A RPS15 RPL36 RPS18 RPL3 RPS20 RPS24 NUP155 RPL8 RPS6 RPL35 RPL21 RPL37A RPS28 RPL13A RPL38 RPL15 RPL26 RPS27A RPL35A RPL5 RPS9 NUP210 RPS4X NUP214 RPL9 RPS7 RPS10 RPL27A RPL17 RANBP2 NUP43 POM121 RPS13 RPL37 RPS29 RPL24 POLR2F RPL18A RPL29 RPS16 DNAJC3 RPS5 RPS11 RPL19

Column: tp2016173x30.xlsx-Table_S19-Unnamed_7
Caption: Click here for additional data file
Genes (91): RPL11 RPS7 RPL14 RPS24 RPS27 RPL10 RPS5 RPLP1 RPS16 RPS14 RPL37A RPL32 RPS25 RPL3L EIF1AX RPL17 EIF2B4 FAU RPL8 RPS29 RPL24 RPL39 RPL22 RPL34 RPS27A EIF4B RPS12 EEF2 SRPRB FAM153A RPL4 RPLP2 RPL6 RPSA RPS15 RPLP0 RPL35A RPS11 RPS20 RPL13 RPL37 RPL23A RPL9 RPL7A RPL36 RPS19 EIF2S3 RPS3 RPL29 RPS13 SEC61A1 EIF3H RPS4X EIF4H RPL27A RPS15A RPL3 EEF1G RPL18A EIF3F RPL30 RPL35 RPL18 EIF3E RPL19 RPL28 RPS6 RPS23 EIF4EBP1 RPL5 RPS9 RPL36A RPL10A EEF1D RPS10 RPS8 RPS28 RPL12 RPS21 RPL23 RPL13A RPS26 GSPT2 RPL38 RPL31 RPS3A RPL26 RPS18 RPS2 EEF1A1 RPL21

Column: tp2016173x30.xlsx-Table_S19-Unnamed_8
Caption: Click here for additional data file
Genes (97): RPL35 RPS19 RPL31 RPL23A RPL24 SMG1 RPS21 RPS26 RPL12 RPS27 RPL13 RPS14 RPL38 RPL7A RPS9 CNOT6 RPL5 RPS27A AKT1 PARN PSMB9 SMG6 RPS3 PSME4 PSMF1 MAPK14 RPL34 RPS18 RPL17 RPS2 RPS10 RPSA RPS12 RPL10A NUP214 RPLP1 RPLP2 RPL18 RPL36A RPL10 RPL13A RPL32 RPL4 PRKCA FAU RPL6 CNOT4 RPS4X GSPT2 RPL21 FAM153A PSMB1 RPL37 RPL37A RPL22 ELAVL1 RPS3A RPS13 CNOT12 RPS8 RPL19 EIF4B RPS23 RPL3L RPL30 RPL35A DIS3 CNOT8 RPL11 RPS25 RPS20 RPS11 RPL3 RPS15A PSMD10 RPS7 EXOSC7 RPL23 RPLP0 RPS29 RPS6 RPS24 PSMD5 CNOT10 RPL9 RPS15 RPL29 RPL26 RPL14 MAPKAPK2 RPL18A DCP2 RPS5 RPS16 RPL27A RPL36 RPL28

Column: tp2016173x30.xlsx-Table_S19-Unnamed_9
Caption: Click here for additional data file
Genes (95): EPN1 RAB11FIP4 PSD2 RAB11FIP2 RNF41 PIP5K1C IL2RG RAB5C CLTC RABEP1 STAM2 KIT RAB11FIP3 RAB4A RAB11B KDR SNF8 PRKCZ HSPA1A ASAP1 HLA-E DNAJC6 ARRB2 IQSEC3 CLTB SH3GL2 CHMP1B F2R VPS4B DNM1 TFRC PSD PIP4K2B VPS37C HSPA1B PARD6A CHMP6 EGFR HSPA1L FGFR3 PSD4 CHMP4A VTA1 CDC42 CHMP2A SMAP2 RET PIKFYVE ARRB1 RAB5B PDCD6IP ADRB2 AGAP2 ADRB3 SH3KBP1 CXCR1 CBLC AP2M1 SMAP1 USP8 GRK7 CHMP4B ARFGAP3 VPS36 CLTA WWP1 PSD3 ASAP2 ARF6 ARAP1 TSG101 EPN3 ACAP3 IQSEC1 AP2A1 DNM1L HLA-C GRK2 AP2A2 STAM EHD3 CSF1R RAB11A CXCR2 DAB2 SMURF1 HSPA6 AP2S1 CXCR4 GRK5 HSPA8 CHMP5 CCR5 RAB11FIP5 PLD1

Column: tp2016173x30.xlsx-Table_S19-Unnamed_10
Caption: Click here for additional data file
Genes (14): GAD1 STX1A HSPA8 STXBP1 RAB3A DNAJC5 VAMP2 SNAP25 SLC6A11 ALDH5A1 SLC6A12 SLC6A1 SLC32A1 SYT1

Column: tp2016173x30.xlsx-Table_S19-Unnamed_11
Caption: Click here for additional data file
Genes (116): PSMA5 UBE2D1 UBE2N ATG7 NPEPPS PSMD12 UBA7 UBE2D3 FBXW7 PSMC2 FBXO44 BTRC VHL SKP1 PSMD9 PSMB6 HERC2 SOCS1 PSMD6 UBA1 FBXW11 PSMD8 TRIM11 TRIM63 PSME2 FBXO6 PSMD11 RNF41 PSMA1 PSMC5 FBXO27 TRIM21 RNF182 DCAF1 PSMD3 DZIP3 PSMD14 ANAPC13 PSMA8 WWP1 FBXO2 PSMA7 KLHL13 CUL7 UBE2E3 MKRN1 PSMC3 KLHL20 UBE2A WSB1 UBE2Z ASB3 UBE3A ASB13 UBE2Q1 ASB8 RNF123 CDC27 RNF25 UBE2B PSMD2 PSME1 UBR1 UBE2J1 PRKN ANAPC7 RNF138 ASB16 UBE2G2 ASB7 RCHY1 SMURF1 ELOB UBE2J2 UBE2D4 BLMH UBE2L6 DTX3L PJA2 CDC23 SAE1 UBA3 UBA5 KLHL9 UBE2L3 FBXO3 CDC20 PJA1 PSMB5 UBE2E2 ASB2 PSMD4 CUL5 KEAP1 STUB1 PSMC1 TRIM37 TRIM36 PSMC4 ANAPC11 UBE2C PSMA6 PSMD7 UBE2V2 CUL3 CUL1 RNF6 LRR1 PSMD1 PSMD13 RNF144B UBE2K PSMB3 UBE2S PSMA4 ARIH2

Column: tp2016173x30.xlsx-Table_S19-Unnamed_12
Caption: Click here for additional data file
Genes (162): KCNS3 HCN1 KCNH5 VAMP2 VAMP1 STX4 KCNA4 DNAJC5 CHRNA9 CACNG8 PRKCB SLC1A1 KCNN3 KCNQ2 CHRNA3 CHRNB3 GABRB1 STX1A KCNG1 NSF CHRNA2 KCNH7 ADCY1 ALDH5A1 KCNF1 CALM2 KCNJ11 ACHE KCNH3 CAMK2D AP2S1 KCNJ12 KCNN1 CACNB3 CACNB4 GRIK1 KCNB2 KCNA1 RASGRF1 KCNAB2 SYN1 CAMKK1 CHRNA6 STX1B GNAL GRIK5 PRKCG SYN2 KCNJ16 PRKACB KCNA2 KCNC4 GRIN2A SLC5A7 KCNC3 CHRNA4 GNB5 CAMK4 PANX2 CHRNA5 GRIP2 CACNB1 KCNS2 SYT2 KCNQ3 RPS6KA3 RIMS1 GNG2 AP2A2 SNAP25 PDPK1 KCNH6 AP2A1 KCNJ10 ADCY7 KCNK7 SYT1 CHRNE RAF1 SLC38A2 GLS GJD2 KCND2 GNB1 ADCY5 GABRG3 SLC6A3 DLG1 KCNK1 GNG4 ARHGEF9 STXBP1 STX7 PANX1 AP2M1 GNB4 COMT GABRA4 PLCB1 CHRNB2 KCNN2 KCNV1 HSPA8 KCNG2 GABRG2 AKAP5 KCNAB3 GAD1 DLG3 CHRNA1 KCNJ3 PLCB2 GNG3 AKAP9 KCNAB1 SLC6A12 SLC6A1 GABRB2 NEFL EPB41L1 KCNJ6 KCND1 KCNMB2 KCND3 SLC38A1 CAMK2A GNAI1 KCNK9 KCNJ8 GABRA1 KCNC1 CACNA1A NCALD ADCY2 GNG13 KCNK4 CALM3 KCNG3 KCNK18 SLC6A11 KCNK13 GJC1 GNG12 SLC1A3 SLC32A1 ALDH2 GABBR2 CALM1 GNGT2 ADCY8 GRIA4 RAB3A GABRA3 KCNMB3 GRIA2 CACNG2 GABRA6 HCN2 GABBR1 KCNQ5 KCNC2 KCNK3

Column: tp2016173x31.xlsx-Table_S20-Unnamed_1
Caption: Click here for additional data file
Genes (52): RPL29 RPL19 RPL10 RPL13A RPL3 FAU RPS19 RPL18A RPL26L1 RPS3 RPL27 RPS5 RPL23A RPL32 RPL24 RPS12 RPLP2 RPS28 RPS27L RPL23 RPS11 RPL28 RPS9 RPS29 RPL18 RPS15 RPL30 RPL12 RPS21 RPL34 RPL17 RPL8 RPL22L1 RPLP0 RPS16 RPL27A RPL36 RPS15A RPL10A RPL14 RPS2 RPL7A RPL35 RPL4 RPS4Y1 RPSA RPLP1 RPL37A UBA52 RPS18 RPL13 RPS8

Column: tp2016173x31.xlsx-Table_S20-Unnamed_2
Caption: Click here for additional data file
Genes (56): RPS15 RPL8 RPL32 RPL23A RPL30 RPL10 RPL13A RPS18 RPL19 RPL28 RPS12 RPS3 RPL29 RPLP2 RPL24 RPL12 RPS29 RPL26L1 RPL23 RPL7A RPS19 RPS8 RPL13 RPL14 RPS16 RPL27A RPSA RPLP0 RPL34 RPL4 RPL18 EIF4G1 PABPC1 RPL18A RPL10A RPS28 RPS21 RPL36 RPL35 RPL27 RPS5 EIF3F RPS4Y1 RPS2 RPL37A EIF3G RPS15A RPL17 RPS11 RPL3 EIF3A RPLP1 UBA52 RPS9 EIF3K FAU

Column: tp2016173x31.xlsx-Table_S20-Unnamed_3
Caption: Click here for additional data file
Genes (107): UBE2E1 UBE2V2 PSMD5 ELOC UBE2A CUL1 ANAPC5 UBE2D3 TPP2 UBE2E3 LNPEP PSMB1 ANAPC4 ASB8 PSMD6 CDC16 NPEPPS RNF6 PRKN KLHL13 UBR4 TRIM9 CUL5 PSMD14 SAE1 UBE2D4 PSMD1 ASB5 PSMC1 UBE2D2 FBXW7 UBE2G1 UBE2O PSMA1 ASB9 PSMC2 CUL2 SKP2 CDC27 FBXO3 CDC20 PSMD12 SPSB4 UBA7 RPS27A WSB1 PSMF1 DET1 UBE2E2 FBXW11 ASB7 DCAF1 PSMB2 BTRC PSMA4 PSME2 UBR1 PJA2 TRIM37 CDC23 KLHL20 SMURF2 FBXW8 ARIH2 FBXO4 UBE2N RNF182 HERC2 ASB3 CDC26 CUL3 ATG7 UBE3C GAN UBE2D1 SKP1 UBA6 UBE4A TRIM36 KLHL9 RBX1 SMURF1 UBE3A PSMD11 PSMD2 PSMC3 RNF144B UBE2J1 UBE2K SPSB1 UBE2H BLMH UBE2B WWP1 UBE3B RCHY1 TRIP12 ASB13 UBA3 PSMD7 UBE2W LRR1 DZIP3 PSMD4 PSMC4 UBE2F ASB1

Column: tp2016173x31.xlsx-Table_S20-Unnamed_4
Caption: Click here for additional data file
Genes (12): ALDH5A1 SNAP25 SLC6A12 SYT1 SLC6A1 VAMP2 RIMS1 ABAT GAD2 HSPA8 SLC32A1 GAD1

Column: tp2016173x31.xlsx-Table_S20-Unnamed_5
Caption: Click here for additional data file
Genes (63): HSPA1B RPS21 RPS11 RPS2 POLR2I GTF2F1 RPL4 POLR2J POLR2A RPS15 RPS3 RPS16 RPS19 RPL18 RPSA POLR2E RPL32 UBA52 RPS8 NUP210 RPL29 RAE1 RPL23 RPL10 RPLP0 CALR RPL27A RPS18 RPL18A RPS12 RPS15A RPS5 RPL8 POM121 RPL13 RPS29 POLR2L RPL26L1 RPL36 RPL30 RPLP2 CLTA RPL37A RPL27 RPL10A RPS4Y1 RPL23A RPLP1 RPS9 RPS28 RPL35 RPL3 RPL34 FAU RPL17 RPL19 RPL12 RPL28 RPL14 POLR2F RPL13A RPL7A NUP62

Column: tp2016173x31.xlsx-Table_S20-Unnamed_6
Caption: Click here for additional data file
Genes (57): RPL27A RPS28 RPL23A RPLP1 RPS15 RPL18A RPS9 POLR2A GTF2F1 FAU RPS4Y1 RPS5 RPL34 RPL13 RPS18 RPS2 RPL35 RPLP2 RPLP0 RPL23 RPS19 RPL10 RPL27 RPL8 POLR2L RPL29 RPL28 RPS21 RPS8 POLR2J RPL3 UBA52 RPL36 RPS29 RPL32 RPL24 RPL19 RPS12 POLR2F RPL12 POLR2E RPS11 RPL30 RPS3 POLR2I RPL37A RPS15A RPL7A RPL17 RPL26L1 RPSA RPL10A RPL18 RPS16 RPL13A RPL14 RPL4

Column: tp2016173x31.xlsx-Table_S20-Unnamed_7
Caption: Click here for additional data file
Genes (107): RPL23 FAU RPS19 RPL4 RPS12 SMG6 PSMB5 HSPB1 LSM6 PSMB4 EXOSC4 EIF4G1 RPL35 RPL18 RPL10A PSMB10 EXOSC7 RPLP1 LSM2 RPL30 CNOT12 RPL8 RPS11 RPL26L1 PSMB7 RPL29 RPL28 RPL24 PSMD9 RPL32 RPL23A RPL12 PSMD3 RPS4Y1 PSMB3 RPLP0 RPS2 RPL13A HSPA1B RPS21 PSMB9 RPS3 EDC4 MAPKAPK2 PSMA2 PSMA6 EXOSC5 RPS5 RPS28 RPL27 EIF4A3 SMG5 PPP2R1A RPL19 TNFSF13 RPS9 RPS29 RPS13 CNOT9 MAPK11 PSME1 PRKCD RPS18 PSMA7 PSMB8 PSMB6 KHSRP PSMD8 RPL27A RNPS1 PRKCA RPLP2 PARN RPL36 RPL10 RPL37A DCPS RPS15 ZFP36 PSMD10 PSMC5 RPS15A RPL34 RPL13 PSMD13 RPL14 CNOT3 SMG9 GSPT2 RPL17 RPL3 ZFP36L1 PSMC6 PSMA3 PSMA5 UBA52 LSM4 DCP1A RPSA RPL18A PABPC1 RPS16 PSME4 DCP1B RPS8 AKT1 RPL7A
